Paper: PMC12758759
Source: Rummagene, which extracts columns of genes from supplementary tables. Genes are given as human symbols even where the study used another organism, and not in the table's order.

Column: pone.0340096.s007.docx-0-Gene_Symbol
Genes (13): RHCG DUSP2 PRSS16 S100P TMPRSS11D PITX1 S100A8 SMO NR4A2 FBP1 KRT17 PDK4 SGF29
